Source: Rummagene, which extracts columns of genes from supplementary tables. Genes are given as human symbols even where the study used another organism, and not in the table's order.

Genes (13): ANKRD65 BLVRB CD109 DNAH5 POLG POT1 RCN2 RGS22 SAMD9 SULT1C2 TLR4 ZCWPW2 ZNF99
Column: 10126_2017_9742_MOESM2_ESM.docx-0-Best_GeneNames
Caption: (DOCX 78 kb)

Paper: PMC5405107
